Source: Rummagene, which extracts columns of genes from supplementary tables. Genes are given as human symbols even where the study used another organism, and not in the table's order.

Genes (31): CCR7, CCR8, CD2, CD3E, CD68, CD79A, CD8B, CTLA4, HLA-DPA1, HLA-DQB1, HLA-DRA, IL10, IL13, IL17A, IL21, IRF5, KIR2DL3, KIR2DL4, KIR2DS4, KIR3DL1, KIR3DL2, KIR3DL3, LAG3, MS4A4A, STAT1, STAT4, STAT5A, STAT5B, STAT6, STIM1, VSIG4
Column: 12672_2024_Article_1066.nxml-Table_2-Description

Genes (80): APBB1IP, ARHGAP15, ARPP21, BCL11B, BIN2, CAMK4, CD1B, CD1E, CD38, CD3G, CD4, CD8A, CD96, CDKN2C, CENPA, CERKL, CRACR2A, CYFIP2, CYP2U1, DGKA, DGKE, E2F2, EDEM1, ELOVL4, EZH2, FNBP1, FYB1, GATA3, GFI1, GNG2, GRAP2, HDAC7, IKZF1, ITGAL, JAKMIP2, LAIR1, LBR, LCK, LEF1, LETM1, LPXN, MLLT11, MPP1, MTA3, MTFR2, MYB, NCAPG, NCKAP1L, NGLY1, ODF2, OSBPL5, PAFAH2, PDE7A, PDSS1, PHF19, PITPNM2, PRKCB, PRKCQ, PTP4A2, PTPN2, R3HDM1, RAP1GDS1, RASGRP1, RHOH, RORC, SH2D1A, SH2D3C, SPN, TCF3, TCF7, TDP1, TESPA1, TFDP2, TMEM71, TRAF3IP3, TRAT1, TTC7A, UBASH3A, ZC4H2, ZNF101
Column: 12672_2024_1066_MOESM3_ESM.xlsx-Sheet1-Table_S2_The_hub_genes_related_to_immune_score_in_TETs_identified_by_WGCNA; 12672_2024_1066_MOESM4_ESM.xlsx-Sheet1-Table_S3_Univariate_analysis_of_the_association_between_the_hub_genes_and_overall_survival_in_TET_patients

Genes (795): ABCD3, ABHD17B, ABRACL, ACAP1, ACAT2, ACSM6, ACTL6A, ACTR1A, ADA, ADAMTS17, ADORA2A, ADPRM, AGAP2, AKAP7, AKNA, ANAPC16, ANLN, ANP32A, ANP32B, ANP32E, ANXA11, AP1M1, AP4B1, APBB1, APBB1IP, APIP, AQP3, ARHGAP11A, ARHGAP15, ARHGAP19, ARHGAP33, ARHGDIB, ARHGEF1, ARHGEF18, ARHGEF39, ARHGEF6, ARHGEF7, ARL5C, ARPC3, ARPC5, ARPP21, ARRDC5, ASF1A, ASF1B, ASPM, ASRGL1, ATAD2, ATAD5, ATP23, ATP8B3, ATXN7L1, AURKA, AURKB, BAHCC1, BCL11B, BCL2L1, BCL7A, BIN2, BLM, BMAL1, BMF, BORA, BRCA1, BUB1, BUB1B, BUB3, BUD13, C12orf42, C12orf75, C17orf67, C19orf47, C21orf58, C3orf52, C4orf46, C5orf34, C9orf40, CACNB3, CAMK4, CARMIL2, CASP2, CBFA2T3, CBFB, CBL, CBX2, CBX3, CCDC138, CCDC152, CCDC18, CCDC183, CCDC28A, CCDC34, CCDC77, CCDC88A, CCNA2, CCNB1, CCNB2, CCND3, CCNE2, CCNF, CCR9, CCRL2, CD1A, CD1B, CD1C, CD1D, CD1E, CD2, CD247, CD38, CD3E, CD3G, CD4, CD8A, CD8B, CD96, CD99, CDC20, CDC25A, CDC25C, CDC45, CDC6, CDC7, CDCA2, CDCA3, CDCA4, CDCA5, CDCA7, CDCA8, CDK1, CDK19, CDK2, CDK6, CDK9, CDKN2C, CDKN2D, CDKN3, CDV3, CELF5, CENPA, CENPE, CENPF, CENPH, CENPI, CENPK, CENPL, CENPN, CENPO, CENPU, CENPW, CEP128, CEP152, CEP19, CEP55, CEP57, CEP57L1, CEP70, CEP78, CEP85, CERKL, CFAP92, CFL1, CHAF1A, CHD1, CHEK1, CHFR, CHIC2, CHMP7, CHRNA3, CHRNB1, CIP2A, CKAP2L, CKAP5, CKS2, CLPTM1L, CNIH2, CNOT10, CNOT11, CNOT8, CNTRL, CNTROB, COQ10A, CPAP, CRACR2A, CTC1, CTCF, CTCFL, CUTC, CWF19L1, CXCR4, CYFIP2, CYP2U1, DAXX, DAZAP1, DBF4, DCAF15, DCK, DCP2, DDA1, DDIAS, DDX39A, DENND1C, DEPDC1, DEPDC1B, DGKA, DGKE, DHFR, DIAPH1, DIAPH3, DLGAP5, DMC1, DNA2, DNAJC9, DNMT3B, DNTT, DOCK2, DOCK8, DONSON, DPP4, DPPA4, DSCC1, DTL, DUT, E2F2, E2F7, E2F8, ECT2, EDC4, EDEM1, EEPD1, ELOVL4, ELOVL5, EPB41, EPHB6, EPM2A, ERCC6L, ESCO2, ESPL1, ESRP2, ETS1, EVI2A, EVL, EWSR1, EXO1, EXO5, EXOSC8, EXOSC9, EZH2, FAM111A, FAM111B, FAM216A, FANCA, FANCD2, FANCG, FANCI, FBXL12, FBXO43, FBXO5, FCHO1, FECH, FEN1, FERMT3, FLI1, FMNL1, FNBP1, FOXM1, FRAT1, FSD1, FYB1, FYN, GAB2, GABPB1, GAL3ST4, GALNT7, GATA3, GCSAM, GDF11, GEN1, GFI1, GIMAP2, GINS1, GINS4, GIT2, GKAP1, GLCCI1, GLMN, GLRX5, GMIP, GMNN, GNA15, GNG2, GNG5, GON7, GPC2, GPR19, GPSM3, GRAP, GRAP2, GRK2, GRK6, GRSF1, GTSE1, H1-10, H2AZ1, H2AZ2, H3-3A, HADH, HASPIN, HAUS1, HAUS6, HAUS8, HBS1L, HDAC1, HDAC7, HELLS, HEMGN, HHIP, HINFP, HIRIP3, HJURP, HMGB1, HMGB2, HMGB3, HMGN1, HMGN2, HMMR, HNRNPA0, HNRNPA1, HNRNPA1L2, HNRNPA2B1, HNRNPC, HNRNPD, HNRNPL, HNRNPR, HNRNPUL1, HOXA10, HOXA9, HSD17B11, HTRA2, IDH2, IDNK, IKZF1, IKZF2, IL10RB, IL16, IL9R, ILF2, INCENP, INTS8, IRAK4, ITGA4, ITGAL, ITGB1BP1, ITK, ITM2A, ITPR2, JAKMIP2, JARID2, KATNB1, KCNJ4, KHDRBS1, KIF11, KIF14, KIF15, KIF18A, KIF18B, KIF20A, KIF20B, KIF23, KIF24, KIF2C, KIF4A, KIFC1, KLC2, KLF13, KLHL6, KMT5C, KNSTRN, KNTC1, KPNA2, KRI1, LAIR1, LAT, LBH, LBR, LCK, LCP1, LCP2, LCT, LDLRAD4, LEF1, LEPROTL1, LETM1, LETM2, LIG1, LIG4, LMBR1L, LMNB1, LPXN, LRFN1, LRR1, LRRC34, LRRC8D, LZTFL1, MACROH2A1, MAD2L1, MAFK, MAGOH, MAP1A, MAP2K6, MAPKAPK3, MAPRE2, MAZ, MCM10, MCM3, MCM5, MCM6, MCM7, MCUB, MDM4, MED30, MELK, MEMO1, MEN1, MEX3B, MFF, MGAT4A, MICB, MIS12, MIS18A, MKI67, MKNK1, MLLT11, MME, MND1, MOB1B, MPC1, MPHOSPH9, MPLKIP, MPP1, MRPL16, MRPL48, MSH2, MSH5, MSH6, MSL2, MSL3, MTF2, MTFR2, MTHFD2L, MTRFR, MUS81, MXD3, MYB, MYBL2, MZT1, NANP, NASP, NAT1, NCAPD2, NCAPD3, NCAPG, NCAPG2, NCAPH, NCKAP1L, NDC80, NDST2, NECAB1, NEIL1, NEIL3, NEK2, NEMP2, NFATC2IP, NFATC3, NGLY1, NINL, NLRC3, NMT2, NONO, NREP, NRF1, NSD2, NUCB2, NUDCD2, NUF2, NUP210, NUP214, NUP50, NUP88, NUP93, NUSAP1, NXPE3, ODF2, ODF2L, OGG1, OIP5, OLFM2, ORC1, OSBPL5, P2RY8, PAFAH2, PALM2AKAP2, PARPBP, PAXIP1, PBK, PCBP1, PCGF5, PCLAF, PCNA, PDE7A, PDIK1L, PDSS1, PELI2, PEX5, PGM2L1, PHF19, PHF5A, PHF7, PI4KA, PIF1, PIK3C2B, PIMREG, PITPNM2, PKMYT1, PKN3, PLCG1, PLCH1, PLCL1, PLK1, PLK4, PLXND1, POLE, POLE2, POLG, POLM, POLQ, POLR1H, POLR2D, PPM1G, PPP2CA, PPP2R3C, PPP2R5C, PPP2R5D, PPP6R1, PRC1, PRIM2, PRKACB, PRKCB, PRKCG, PRKCQ, PRORP, PRPF38A, PRPS1, PSD4, PSME3IP1, PSPC1, PSRC1, PTBP2, PTEN, PTGDR2, PTK2B, PTMA, PTP4A2, PTPN2, PTPN22, PTPN7, PTPRC, PVRIG, PXYLP1, R3HDM1, RAC2, RACGAP1, RAD51, RAD51AP1, RAD54L, RAG1, RAG2, RALY, RAP1GDS1, RASGRP1, RBM17, RBM33, RBMX, RCAN1, RCSD1, RELL2, RESF1, RFC3, RFC4, RFC5, RFLNB, RFTN1, RFWD3, RFX2, RGCC, RGS10, RHEBL1, RHOH, RIMBP3, RMC1, RMND5A, RNASEH2B, RORC, RPIA, RPP30, RRM1, RRM2, RTL10, RTP5, RTTN, RUFY3, RUMY1, RUMY2, RUMY4, SAAL1, SAE1, SAFB, SAMD1, SASH3, SATB1, SAYSD1, SBF1, SBK1, SCAI, SEC61A2, SEH1L, SEMA4D, SEMA7A, SET, SFPQ, SGO1, SGO2, SGTA, SH2D1A, SH2D3C, SHCBP1, SHLD1, SIT1, SKA1, SKA2, SKA3, SKAP1, SLA, SLA2, SLAIN1, SLAMF1, SLBP, SLC16A10, SLC16A2, SLC23A1, SLC29A1, SLC7A3, SLC7A6, SLC8B1, SMARCA4, SMC2, SMC4, SMPD3, SNRK, SNRPB2, SNX20, SPA17, SPAG5, SPC24, SPC25, SPDL1, SPN, SRPK2, SRSF1, SRSF2, SRSF3, SRSF4, SSBP2, SSH2, SSTR3, STIL, STIM1, STK11IP, STK32B, STK32C, STMN1, STX10, STXBP2, SUMO1, SVBP, SYNGAP1, SYTL3, TAF11, TAF5, TAF8, TBC1D19, TBC1D22B, TBC1D31, TCF12, TCF19, TCF3, TCF7, TCFL5, TDG, TDP1, TDP2, TENM1, TERF2IP, TESPA1, TEX10, TEX30, TFDP2, THEMIS, TICRR, TIGD3, TIMELESS, TMEM131L, TMEM143, TMEM39B, TMEM71, TMIGD2, TMPO, TMSB15A, TMSB15B, TNFAIP8, TNRC6C, TOP2A, TOP2B, TOPBP1, TOX, TOX2, TP53RK, TPGS2, TPRKB, TPX2, TRAF3IP3, TRAPPC14, TRAT1, TREML2, TRIM46, TRIM59, TROAP, TTC24, TTC7A, TTF1, TTK, TUBA1B, TUBB, TYMS, UBASH3A, UBE2C, UBE2I, UBE2J1, UBE2T, UBR7, UCP2, UGP2, UGT3A2, UHRF1, UIMC1, UNC13D, UNC5CL, USP1, USP39, USP7, UTP3, VAV1, VOPP1, VPS26B, VRK1, WAS, WDCP, WDR62, WDR76, YBX1, YPEL1, ZAP70, ZBED11, ZBED4, ZBTB2, ZBTB35, ZC3H12B, ZC3H18, ZC4H2, ZDHHC15, ZFP1, ZGRF1, ZNF101, ZNF107, ZNF280D, ZNF367, ZNF439, ZNF491, ZNF586, ZNF653, ZNF69, ZNF71, ZNF763, ZNF85, ZNRF1, ZWINT
Column: 12672_2024_1066_MOESM5_ESM.xlsx-Sheet1-Table_S4_Genes_that_positively_correlated_with_MTA3_in_TETs

Paper: PMC11162987
